Paper: PMC7000912
Gene lists read by software from the paper's tables and supplementary files (Rummagene). Names were converted to human gene symbols, whatever the organism studied; row order is not kept.

Column: supp_gad.332536.119_Supplemental_Table_S2.xlsx-Sheet1-Unnamed_3
Caption: Supplemental Material
Genes (22): NUF2, NSL1, CENPQ, CENPH, CENPL, SPC25, CENPW, CENPK, CENPN, CENPI, CENPO, DSN1, PMF1, CENPP, CENPA, MIS12, CENPC, CENPX, CENPT, NDC80, KNL1, SPC24

Column: supp_gad.332536.119_Supplemental_Table_S1.xlsx-Table_S1-Unnamed_3
Caption: Supplemental Material
Genes (12): UCHL5, INO80C, MCRS1, TFPT, NFRKB, ACTR5, YY1, INO80B, ACTR8, ACTL6A, INO80E, INO80D
